Paper: PMC5167135
Gene lists read by software from the paper's tables and supplementary files (Rummagene). Names were converted to human gene symbols, whatever the organism studied; row order is not kept.

Column: EMMM-8-1455-s004.xlsx-Dataset_EV1-Unnamed_1
Caption: of the phenotype (see Materials and Methods); 98 variants in 97 genes were obtained (**Dataset EV1**)  Dataset EV1  Click here for additional data file
Genes (61): ABAT, AGXT2, ANKRD27, ANKRD40, AP1B1, BLK, CCDC191, CHCHD2, CHD3, CR1L, CST5, CX3CR1, DALRD3, DCDC1, DMAP1, DMD, DOHH, ECSCR, FAM53A, FDFT1, FTL, HIP1, HNRNPD, HTT, IFIH1, IFNAR2, IQGAP2, KIF15, LAX1, LRRC1, LRRC31, LSG1, MYOM3, NAT14, NDOR1, NKD2, NRXN3, OAZ2, OR2A12, OR51G1, PDE3B, PKHD1, PRRC2C, RCHY1, SFXN5, SLC22A25, SLC5A1, SPEF2, TJP1, TMA16, TMC6, TMC8, TRIM7, TRMU, TRNT1, TUBB1, UNC80, VWCE, ZDHHC5, ZNF266, ZNF501
